Paper: PMC11551789
Gene lists read by software from the paper's tables and supplementary files (Rummagene). Names were converted to human gene symbols, whatever the organism studied; row order is not kept.

Column: CAM4-13-e70373-s002.xlsx-HCC-Hypoxia
Genes (49): ACKR3 BGN ADM CITED2 EDN2 CCN1 CP DDIT4 BTG1 BRS3 ANKZF1 BHLHE40 CASP6 DUSP1 CDKN1C CDKN1A BCAN ALDOB AKAP12 CAVIN3 ATF3 CDKN1B B4GALNT2 ALDOA DDIT3 CA12 B3GALT6 DPYSL4 ADORA2B CCNG2 CHST3 BCL2 CHST2 CCN2 DCN ALDOC COL5A1 ANXA2 ANGPTL4 CAV1 CXCR4 BNIP3L CCN5 CSRP2 CAVIN1 DTNA AMPD3 AK4 ATP7A

Column: CAM4-13-e70373-s002.xlsx-HCC-EMT
Genes (49): COL4A2 CXCL8 AREG CDH11 CCN2 CXCL1 COL3A1 COL5A1 COL11A1 BDNF COL6A2 ADAM12 COLGALT1 CAPG COMP CTHRC1 CRLF1 CALD1 BGN COPA CALU ANPEP CXCL6 DKK1 COL12A1 COL8A2 CXCL12 COL1A1 CDH2 BMP1 BASP1 ACTA2 CD59 APLP1 CD44 ABI3BP CDH6 COL7A1 DCN COL6A3 DAB2 COL4A1 COL16A1 COL5A2 COL5A3 CAP2 CADM1 CCN1 COL1A2

Column: CAM4-13-e70373-s002.xlsx-HCC-Angiogenesis
Genes (36): APP APOH NRP1 PTK2 JAG2 VAV2 STC1 FSTL1 TIMP1 FGFR1 SLCO2A1 LUM SPP1 THBD PGLYRP1 COL5A2 POSTN SERPINA5 PF4 ITGAV JAG1 PDGFA CCND2 VTN OLR1 LRPAP1 S100A4 VCAN COL3A1 LPL PRG2 TNFRSF21 CXCL6 KCNJ8 VEGFA MSX1

Column: CAM4-13-e70373-s001.xlsx-AngioGenemodule-Table_2_The_geneset_of_TPGM_and_EPGM
Genes (40): SOD2 VEGFA SRGN IL1B TNFAIP3 RASGEF1B ZFP36 TNF KDM6B PHLDA1 FLOT1 MIDN PFKFB3 IER3 CD83 MCL1 CXCL8 OTUD1 SOCS3 BTG2 IL1A PLAUR SGK1 PMAIP1 BTG1 TRIB1 SERTAD1 NLRP3 ICAM1 C5AR1 PNRC1 ELL2 H3-3B BCL2A1 MAP3K8 DDX3Y CDKN1A TSC22D2 ARRDC3 IER2

Column: CAM4-13-e70373-s001.xlsx-AngioGenemodule-Unnamed_1
Genes (42): ADAM8 SPP1 PPARG VEGFA MRC1 CD44 MIF AREG SPIC THBS1 CEBPB CTSB IL1B VCAN BNIP3 MAF SLC2A1 FCN1 IL1RN CCL2 EREG TREM1 CD163 FOSL2 CCL20 SERPINB2 TIMP1 FN1 CD52 CCL4 HES1 S100A9 FLT1 CXCR4 OLR1 S100A12 S100A8 CD300E CLEC5A CD55 NR1H3 CXCL8

Column: CAM4-13-e70373-s001.xlsx-Markers_for_Celltype-Tumor_for_cell_subtype
Genes (47): CD2 CLDN5 CD1E RAMP2 KLRC1 FLT1 SCGB2A2 PECAM1 COL3A1 KRT19 VWF CD24 MARCO KRT15 MS4A6A CD3E TPSB2 C1R CD68 TPSAB1 MS4A2 MZB1 COL1A1 WDR7 LAMP3 EPCAM CMA1 IL3RA KRT5 CD79A NCAM1 MS4A1 COL1A2 BGN CD79B POSTN AIF1 CD19 NCR1 KLRC3 CD3G TYROBP DCN CPA3 LYZ KRT18 PAX8
